Source: Rummagene, which extracts columns of genes from supplementary tables. Genes are given as human symbols even where the study used another organism, and not in the table's order.

Genes (13): HOXA7, HOXC10, KLF4, PAX5, ESR1, PPARG, EZH2, PAX1, HOXA9, SOX2, DLX2, STAT3, NANOG
Column: SCI2021-8898506.nxml--Gene_symbol
Caption: and PAX5 showed significantly decreased expression in PDLCs with indirect coculture (Figure 4 and **Table 5**)  List of genes with altered expression with PDLCs with indirect cocultureSTAT3HOXC10HOXA9EZH2ESR1SOX2OCT-4DLX2PPARGKLF4PAX1NANOGHOXA7PAX5

Paper: PMC7840254
